Paper: PMC7510158
Gene lists read by software from the paper's tables and supplementary files (Rummagene). Names were converted to human gene symbols, whatever the organism studied; row order is not kept.

Column: 13048_2020_Article_716.nxml--Gene
Caption: the genetic pathogenesis of POI, we performed WES of the DNA samples of the **2**  In silico analysis of variants found by whole-exome sequencingDNAH6c.8680G > ABNC1HFM1c.1006 + 1G > TEIF2B4FOXL2MCM9FANCAATMEIF2B20.000008122EIF2B3p.L525PGHRLRPPRC0.0005
Genes (12): HFM1, FOXL2, FANCA, BNC1, GHR, EIF2B3, DNAH6, MCM9, EIF2B4, LRPPRC, ATM, EIF2B2
